Gene lists read by software from the paper's tables and supplementary files (Rummagene). Names were converted to human gene symbols, whatever the organism studied; row order is not kept.

Genes (97): AKT2, AKT3, ALK, AMER1, ANKRD11, APC, ARID1B, ARID2, ATM, ATR, AXIN2, BCL2L11, BCL6, BCOR, BMPR1A, BRAF, BRCA2, BRD4, CDC73, CDK12, CDKN1A, CDKN2A, CEBPA, CHEK2, CIC, CREBBP, DICER1, DIS3, ERBB4, ERG, ESR1, ETV1, FAT1, FGFR1, FGFR2, FGFR3, FOXO1, FUBP1, GATA3, INSR, IRF4, JAK2, KDM5C, KEAP1, KMT2A, KMT2B, KMT2C, KMT2D, LATS2, MED12, MITF, NBN, NCOA3, NCOR1, NF1, NOTCH1, NPM1, NSD1, NTRK1, NTRK2, NTRK3, PARP1, PDGFRA, PPP2R1A, PPP6C, PTCH1, PTEN, PTPRS, PTPRT, RAD50, RAF1, RARA, RB1, RBM10, RECQL, RECQL4, ROS1, RTEL1, RUNX1, SDHC, SESN1, SETD2, SMARCA4, SOX9, SPEN, STK11, SUFU, SUZ12, TBX3, TERT, TFE3, TNFAIP3, TP53, TSC2, VHL, ZFHX3, ZRSR2
Column: 41467_2022_30453_MOESM3_ESM.xlsx-2_Fusions_subtype-Fusion
Caption: A total of 2**1**  Supplementary Dataset

Genes (222): ABL1, AKT1, AKT2, AKT3, ALK, AMER1, APC, ARAF, ARID1A, ARID1B, ARID2, ASXL1, ASXL2, ATM, ATR, ATRX, AXIN1, AXIN2, BABAM1, BARD1, BCOR, BLM, BRAF, BRCA1, BRCA2, BRD4, BRIP1, CARM1, CBL, CCND1, CCND2, CCND3, CCNE1, CDK4, CDK6, CDKN1A, CDKN1B, CDKN2A, CDKN2B, CDKN2C, CHEK1, CHEK2, CREBBP, CTCF, CTNNB1, CUL3, DAXX, DNMT1, DNMT3A, DNMT3B, DOT1L, E2F3, EED, EGFL7, EGFR, EP300, ERBB2, ERBB3, ERBB4, ERCC2, ERCC3, ERCC4, ERCC5, ERF, ERRFI1, EZH1, EZH2, FANCA, FANCC, FAT1, FBXW7, FGFR1, FGFR2, FGFR3, FGFR4, FLT3, GSK3B, H1-2, H2BC5, H3-3A, H3-3B, H3-4, H3-5, H3C1, H3C10, H3C11, H3C12, H3C13, H3C14, H3C2, H3C3, H3C4, H3C6, H3C7, H3C8, HRAS, IDH1, IDH2, IGF1R, INPP4B, INSR, IRS1, IRS2, JAK2, KDM5A, KDM5C, KDM6A, KEAP1, KIT, KMT2A, KMT2B, KMT2C, KMT2D, KMT5A, KRAS, LATS1, LATS2, MAP2K1, MAP2K2, MAPK1, MAPK3, MAPKAP1, MAX, MDC1, MDM2, MDM4, MEN1, MET, MGA, MLH1, MSH2, MSH3, MSH6, MTOR, MUTYH, MYC, MYCL, MYCN, NBN, NCOA3, NCOR1, NF1, NF2, NFE2L2, NOTCH1, NOTCH2, NOTCH3, NOTCH4, NRAS, NSD1, NSD2, NSD3, NTHL1, NTRK1, NTRK2, NTRK3, PALB2, PARP1, PBRM1, PDGFRA, PDGFRB, PIK3CA, PIK3CB, PIK3R1, PIK3R2, PIK3R3, PMS1, PMS2, POLD1, POLE, PPP2R1A, PTEN, PTPN11, RAC1, RAD21, RAD50, RAD51, RAD51B, RAD51C, RAD51D, RAD52, RAD54L, RAF1, RASA1, RB1, RECQL, RECQL4, RET, RHEB, RICTOR, RIT1, RNF43, ROS1, RPTOR, RTEL1, SETD2, SHOC2, SLX4, SMAD2, SMAD3, SMAD4, SMARCA4, SMARCB1, SMARCD1, SMYD3, SOS1, SPEN, SPRED1, STK11, SUZ12, TCF7L2, TET1, TET2, TGFBR1, TGFBR2, TP53, TP53BP1, TSC1, TSC2, WWTR1, XRCC2, YAP1
Column: 41467_2022_30453_MOESM3_ESM.xlsx-3_Gene_pathway_assignment-Hugo_symbol
Caption: A total of 2**1**  Supplementary Dataset

Paper: PMC9200818
